Paper: PMC7969994
Source: Rummagene, which extracts columns of genes from supplementary tables. Genes are given as human symbols even where the study used another organism, and not in the table's order.

Column: Data_Sheet_1.docx-2-COL9A2
Caption: variants in the available family members. Primer sequences and PCR conditions were shown in **Supplementary Tables 1**  Click here for additional data file
Genes (12): ATXN7 CNGA3 FBN2 MKS1 POLG RECQL4 RP1 RP1L1 RPGRIP1L USH2A VPS13B WDR19
